Gene lists read by software from the paper's tables and supplementary files (Rummagene). Names were converted to human gene symbols, whatever the organism studied; row order is not kept.

Genes (225): TPP1, ANXA7, DDX5, AP1S3, FOS, UBC, GCAT, CLK2, DAD1, NET1, DDX24, NDUFA7, GCSH, SLC1A3, ECI2, PGAM1, FGF3, GFM1, MT-ND4L, CLTB, CDK7, EIF4G2, STAT6, LMO4, HIBADH, DNAJB1, ABCB7, LGALS3, MTX2, GLUD1, MST1R, ATP6V1F, TLR4, RHOB, WNT5A, CREBBP, NDUFV2, ETFDH, ASAP3, MRPL34, GBA1, ASAH1, SLC25A29, IRAK1, NDUFA8, IL4, PTEN, MT-CO3, MRPL27, SDHA, AFG3L2, MT-ND4, MAP3K4, CTSS, CTSD, WT1, TGFBR3, PPARGC1A, MCOLN1, CSNK1G2, BIRC2, FOSL2, ABCC1, VPS35, IGF2R, HSPE1, LITAF, MPST, NDUFS1, PPP1R15A, CAT, TOMM22, DAPK3, GPX4, LGALS3BP, GSR, PSAP, AKAP1, AMACR, MTCH1, PDHB, RAB32, ACSL4, DAP, CTSW, CPT1B, LGALS8, PCCA, ARSB, FDX1, EIF4A1, CD63, UCP3, MRPL20, GCK, MT-ND1, CSNK1D, RAB5C, ACSL5, CYB5A, NOS3, SP1, CLTA, NUP214, EHHADH, M6PR, COX7A2L, CLU, VPS26A, MRC1, TPD52L2, IL10, YWHAE, IL6R, LTBR, NFE2L2, TXN2, TRAF4, LAPTM4A, MT-ATP8, PLA2G15, AKT2, GPX1, IGFBP6, GPD2, IGF1, MT-ND2, CEBPB, NDUFA10, CA5B, EMP1, SCARA3, ECHS1, ETV6, MECOM, CTSK, HSP90AB1, CLASRP, NEU1, C1QBP, CTNS, DDX10, TNFRSF1A, COX6C, TFAM, CSNK2A2, MRPS18B, HMOX1, CEBPA, PLAAT4, HDAC3, EPHB2, IL15RA, PYCR1, SCP2, LAMP1, VPS28, MUC1, HEXB, SMN1, ACAT1, FAF1, BHLHE40, PRKCG, CTSL, DIABLO, ISCU, NUP98, CAPN1, CYP11B2, ATP6V0E1, CDK5, SLC25A21, FUCA1, MRPL49, RPL15, ATP6V0A4, SPINK1, COX6A2, TYMS, TFAP2C, KL, HYAL1, CXCL8, TP53I3, RPL13A, CDK2AP1, HTATIP2, TRAF3, IL3, NPC2, CLN3, CCT6A, POR, IL1B, POP4, AIFM2, IMPDH1, ACO2, LMNA, IDH2, GPD1, VDAC2, VPS33B, IL3RA, NDUFB9, NOS1, IMP3, FDXR, PSEN2, BCL2L1, CTSA, SRSF7, MRPS6, SLC25A18, MTTP, NAGPA, IRF1, PTPRC, ATPAF1, MCL1, CDK9, SARDH, PBX3, TK2
Column: 1471-2164-9-38-S21.xls-List1-Unnamed_1
Caption: are shown [see Additional file 12, 13, 14, 15, 16, 17, 18, 19, 20, **21**]  Additional file 21Differentially expressed genes in patient P10. Lists of genes detected as differentially expressed in individual patients comparing to controls at adjusted P < 0.01 significance level  Click here for file

Genes (50): CXCL8, MRPS6, CCNA2, CYBA, MT-CO3, SLC25A19, PGAM1, SLC25A15, IRAK1, DMAC2L, MAPK7, CXCL2, GOT2, AK2, ALDOA, PCCA, MTTP, TOP2A, MT2A, MECOM, CRAT, SFRP1, ASAH1, GRB2, BNIP3, ACTB, ADA, ACSL5, NDUFC2, CD24, AP2S1, SLC29A1, KRAS, COX7A2L, TLR4, CKAP5, HYAL1, PPID, EMP2, IGF2, PSAP, CAT, YWHAE, PDCD5, NDUFB1, APOE, ACADSB, PTPRC, ID1, IGFBP6
Column: 1471-2164-9-38-S16.xls-List1-Unnamed_1
Caption: all the differentially expressed genes are shown [see Additional file 12, 13, 14, 15, **16**]  Additional file 16Differentially expressed genes in patient P5. Lists of genes detected as differentially expressed in individual patients comparing to controls at adjusted P < 0.01 significance level  Click here for file

Genes (83): PPP1R15A, SCO2, ACSL4, ING1, HRAS, ALDOA, GSR, ATP6V1B1, MT-CO3, MAPK3, GLB1, MT-ND3, H1-10, PDCD5, ATP5PO, HLA-C, ETFA, PRKCG, TAB1, ANXA7, RPLP0, COX15, YWHAE, CYC1, IL6R, TNFRSF21, CLASRP, TNFAIP2, ARAF, WNT5A, MRPL23, TLR4, CYBA, SCARA3, SLC25A21, MT-ND4, IGF1, PLA2G15, ATP5F1C, CASP8, NDUFB9, CASP1, TP53I3, CTSC, SDHA, NUP214, MRPL19, MT-ATP8, PPARA, NDUFV2, COX7A2L, CTSW, TK2, MRPL40, PGAM1, DEK, RHOA, SARDH, MT-ND4L, DFFA, VDAC1, TFAM, CDK10, NDUFS1, CAT, PPT2, HMGB1, UBB, PTPRC, MAFG, MT-ND1, DIABLO, MTTP, ATPAF1, ACSL5, MCL1, AXL, DDX3Y, DNAJA1, PCCA, SLC28A2, CPT1B, TRAF4
Column: 1471-2164-9-38-S14.xls-List1-Unnamed_1
Caption: lists of all the differentially expressed genes are shown [see Additional file 12, 13, **14**]  Additional file 14Differentially expressed genes in patient P3. Lists of genes detected as differentially expressed in individual patients comparing to controls at adjusted P < 0.01 significance level  Click here for file

Genes (46): NDUFB3, CASP8, SNCA, TIMM23, AP2M1, TSPO, EMP2, KIT, SLC25A15, COX6A1, SFRP1, NDUFC2, CAPNS1, FOS, CRAT, IER3, GOT2, GRB2, CXCL2, MT2A, CAT, PTPRC, PCCA, RPL15, PDCD5, CYBA, MDH2, GLS, ACAA2, DIABLO, MRPL54, MPI, MTTP, ATP5PD, DMAC2L, AP2S1, H2AX, CD24, ADA, KRAS, IDH2, PPID, PGAM1, SIAH1, ATPAF1, CEBPA
Column: 1471-2164-9-38-S9.xls-List1-Unnamed_1
Caption: lists with expression values and corresponding P-statistics are provided [see Additional file 7, 8, **9**]  Additional file 9Lists of differentially expressed genes in N2 group. Lists of genes detected as differentially expressed in N2 group, when compared to controls at adjusted P < 0.01 significance level  Click here for file

Genes (113): NPC2, TOMM7, RPL13A, CXCL2, CEBPB, ATP6V0A4, FUCA1, TUBA1B, PBX3, BIRC5, MRPL38, LACTB, PFDN5, THPO, ECHS1, SEPTIN4, ATP6V0E1, AP2M1, DDX1, HMGB1, SMN1, CLU, LGALS3BP, CEBPA, PTEN, PSAP, NAGLU, CRADD, M6PR, SHMT2, JUNB, NFE2L2, CD63, RPS3, CKAP5, CSNK1A1, CXCL1, LAMP1, SCO2, SQOR, COX7A2L, ANXA7, LMNB2, SNRPB, TNFAIP3, NPC1, RPLP0, PLA2G15, PLAAT4, GYPA, MTTP, CTSK, EIF4A1, HEXB, C1QBP, TOGARAM1, IL15RA, TOP2B, TK1, GM2A, CDK5, POR, VPS4B, GLA, MRPL23, CTSD, ASAH1, IGF2R, WT1, LITAF, TNFAIP2, PYCR1, STAT1, MT-CO1, EPRS1, HK2, HLA-C, EEF1D, BCKDK, TPP1, IL3, AKT2, MRPL54, MRPL32, NEU1, MCOLN1, DDX10, GPX4, ADCK2, H2AX, GPX1, GBA1, APP, MRC1, SUOX, SPINK1, FOS, SOD2, ACAA2, CTSS, ID1, ATP6V1F, HMOX1, CCNB1, CTSC, ATP6V0C, FPGS, LAPTM4A, COX8A, CTSA, CTSL, MRPS6, MT-CO3
Column: 1471-2164-9-38-S19.xls-List1-Unnamed_1
Caption: expressed genes are shown [see Additional file 12, 13, 14, 15, 16, 17, 18, **19**]  Additional file 19Differentially expressed genes in patient P8. Lists of genes detected as differentially expressed in individual patients comparing to controls at adjusted P < 0.01 significance level  Click here for file

Genes (35): SMN1, MRPL40, COX7A1, CAPNS1, SCARA3, GOT2, KRAS, GATB, CYBA, MRPL54, JUN, PGAM1, LDHA, ACAA2, SNCA, RIPK2, RPL13A, RPL3, MRPL53, TNF, COX6C, TOP2B, CDK2AP1, DDX3Y, MT2A, BNIP3, AKT1, TSPO, MAPK3, AXL, NME4, NDUFB9, GAS1, GFM1, GRB2
Column: 1471-2164-9-38-S24.xls-List1-Unnamed_1
Caption: Additional file 12, 13, 14, 15, 16, 17, 18, 19, 20, 21, 22, 23, **24**  Additional file 24Differentially expressed genes in patient P13. Lists of genes detected as differentially expressed in individual patients comparing to controls at adjusted P < 0.01 significance level  Click here for file

Genes (70): IPO11, ATP6V0C, CAT, CDC7, NFE2L2, CEBPB, TNFAIP2, TNFAIP3, GPX1, MECOM, CTSC, COX7A2L, CASQ1, MT2A, HADH, UBB, CYB5A, AP3S2, MT-CO3, CELF1, DNAJA1, EHHADH, CTBS, CEBPA, GOT2, ATPAF1, PRDX5, STC1, PDCD5, MAFG, PTPRC, IL15RA, CXCL2, MRPL11, SOD2, DIABLO, FH, COX15, EPRS1, VPS28, IL6R, MTTP, FOS, ACAA2, HLA-C, ETV6, PLAAT4, KRAS, RPS3, ETFDH, JUNB, CTSL, GPX4, IL3, EPHA3, WT1, PGAM1, VPS4B, MBOAT7, CAV2, MTCH1, RPS3A, CLU, MAPK3, ATP6V0E1, SFRP1, PYCR1, IER3, ANXA7, VDAC1
Column: 1471-2164-9-38-S5.xls-List1-Unnamed_1
Caption: to be differentially expressed at adjusted P < 0.01 significance level [see Additional file **5**]  Additional file 5Differentially expressed genes between all patients and controls. List of genes detected as differentially expressed between all studied ATP synthase deficient and control fibroblast cell lines at adjusted P < 0.01 significance level  Click here for file

Genes (1451): TAT, MAPK4, MCOLN1, FXN, FIBP, CTSZ, DEDD, CCNB1, KRAS, MAFG, ENTPD7, RPL13A, MRPS26, ATP5PB, ABCE1, RIPK1, ABCD1, MRC2, MRPL33, MRPS31, ACSL3, FARSA, IGF2, CTSO, FPGS, VPS28, DLST, HPS3, NDUFB5, HSPA6, BNIP3L, NDUFB2, TIMM17B, SEMA4G, ALDH1B1, MCEE, TP53I11, HMOX2, BID, CDKN2B, SRSF4, SIRT3, XIAP, MCCC2, ATP6V0C, CTSW, DDX6, RPL15, DFFA, NT5M, OPA1, CEBPA, FAF1, POU3F1, FOSL2, SLC25A13, TIMM17A, MYCBP, DHX30, SLC29A2, ATPAF1, NDUFB11, RPS9, PCK2, HYAL2, BCL2, CPO, LTBR, NET1, DDX17, POLG2, CASP8, AP1M2, TP53BP2, ALAS1, CASP1, MTRF1, ACSL6, ADK, AMT, GK2, MTERF1, HMGCS2, POU2F3, LMO4, TIAM1, DHX8, M6PR, PTEN, MRPS18A, SYVN1, CXCL8, SUCLA2, SF1, CDK16, SYNPR, LIPA, MLH1, H1-10, DDX1, SMN1, CTSK, UBC, RPL32, CPT1B, ARHGEF5, MRPS11, AP2M1, MMUT, MFN1, APAF1, TIA1, PDK1, STAT6, MT-ATP8, PPOX, UQCRFS1, CELF1, MT-ND4, AP1G2, MPI, FLI1, NAGPA, LIPT1, CDKN2A, HSPA9, NDUFV3, GRB10, TK2, LYZ, MTX2, ALDH2, PPID, MCCC1, POU4F1, ME2, IMMP2L, MRPL35, TOP1MT, IGFBP6, FGF6, SLC25A28, MRPL13, TFAM, SLC25A10, IRF1, GLA, ERG, DNAJA3, CDS1, RPLP0, CSNK1A1, AIFM1, FGR, TAL1, YY1, CRYAB, VPS26A, BIRC5, MRPS2, ATG5, SLC25A32, BRCA2, AP3D1, H2AX, ACADL, SLC25A14, TYMS, WARS2, SP1, ACAA1, APOE, CXCR2, DDX27, CIAO1, RHOT1, RNASEL, AP1G1, NDUFB10, GSR, EHHADH, CDK9, MAP3K4, ADORA3, BAK1, PIM1, NPRL2, UBB, COX5A, DNM1L, BHLHE40, ACAT1, CDH1, CPT2, HYAL1, PRDX3, TXNRD2, CLTC, GBA1, ISCU, AP2A2, BCL10, MRPS6, FARS2, CEBPB, UCP2, GFM2, SOD2, SHMT2, MBOAT7, PRKCI, PUF60, CROT, PMPCB, IL3, TNFAIP2, SDHB, SUPV3L1, ATP5IF1, PCNA, PDGFB, SLC25A5, NDUFS8, CCNE1, NDUFA10, BCAP31, HLCS, RALB, SLC40A1, CFLAR, COX5B, POU6F1, RPS3A, NDUFS6, DIABLO, CNKSR2, AATF, NR2F6, FGFR2, NDUFA7, BCL2L11, CYC1, TRAP1, SLC17A5, CCNC, PRKCE, DBT, ACADVL, FGF3, NME2, YWHAZ, TFDP1, APP, CDKN2D, NAGLU, RYR3, MYBL2, IL15RA, EGFR, TNFRSF1A, DDX3X, BCL2L2, ST13, SET, POU4F3, ABCB1, AP1M1, ABCB8, GLDC, TIMM8B, PDPK1, ACADSB, PDCD10, POR, ANXA7, PTCH1, GBA2, MRPS16, GLUD1, TJP1, DLG1, FGF4, DHX38, MRPS27, LMNA, PRF1, CLN5, CSNK1G2, ATPAF2, MSH2, MAP3K3, MCC, CD24, SNCA, OAT, LUZP1, OTC, TPT1, ABCB6, POU3F3, EPCAM, GPD1, AP3M2, SLC27A2, CASP3, AP3B1, NOS2, BOK, SUCLG1, BCL2A1, COX7A2, MRPL15, DAD1, MRPS7, SKI, MRPS17, IL6ST, EEF1D, TACSTD2, CTSL, SARDH, PEMT, TPD52L1, PPT2, DAXX, MSH6, EIPR1, ATP6V0A1, CYBA, ACO2, WSB1, NFKB1, DHX33, CRKL, UQCR11, CAPN7, RAD23B, CTTN, ATP5F1E, CYP24A1, ATP5MC2, MRPL42, IL9, MAP2K6, HCK, CTSS, CDKN1A, TOMM7, DHX34, TFAP2B, NNT, DNAJA1, PDK4, CHIT1, MTX1, CDK17, MAPK12, PTPRZ1, MTCH2, FUCA1, PDIA2, MRPL49, SFRP1, TFAP2A, HK2, CNNM4, CD40, GTPBP3, DDX18, NDUFB4, MRPS18C, FYN, CBLB, RPL3, GPT, RPS3, GSN, SP3, CAPN3, ATP5MC1, MRPL47, CA5A, IL1B, AP3M1, VAMP1, AP2A1, MTO1, ETFB, IL2, EPRS1, RYR2, MRPL39, CUL3, VPS16, MYBL1, POU2F1, ACP6, TFAP2C, SCARB2, CDC27, SKIC2, GLI3, SLC25A37, POU5F1, ATP6V1G1, MRC1, SGSH, GCK, CCN4, MCL1, YME1L1, ABCB9, RAB5A, PFDN5, FAS, TP63, CXCL1, WEE1, MRPS23, CYBB, IGF1, CACNA2D2, ASAH1, TOMM40, DHX16, YWHAE, RAC1, KIT, CAMLG, ADAM10, CDC6, IL11RA, CDK10, GSTP1, TIMM22, RHOA, MRPL44, BRCA1, CRYZ, CASP4, CSF1R, TRADD, SLC25A17, MT2A, PRODH, MAPK10, MRPL45, PDF, COX15, WNT5A, LAPTM4A, MAP2K2, AK2, NUP98, CYP11A1, CSNK2A1, FASTK, MRPS25, COX7B, SARS2, ABCB7, IL1R1, MRPL40, DHX36, ALDH18A1, CASP7, AKAP1, CKAP5, AP3S1, CDK5, STARD3, UCP1, SPG7, EIF3E, IFIH1, ADA2, MRPL37, TNFRSF4, ASAH2, IDH3A, WNT2, VPS4A, BNIP1, HSF1, VPS45, SIAH1, NDUFS2, TNFAIP3, NCOA4, DDX50, ECI2, ATP5MG, MRPL10, SCARB1, ELOB, APEX2, MRPL51, LYPLA2, NDUFAB1, RAF1, ETFDH, PYGB, STAT2, ATP5MF, SLC25A22, THRA, MTOR, ACSM1, MCAM, MAPK14, PBX3, TP53I3, MT-CO3, TGFBR2, JUND, IPO11, POP1, PLPP1, SCO2, DLD, CSNK2A2, MNAT1, TXN2, CCND2, ATP6V0B, CLPX, KL, HEXA, ADA, TNFRSF10C, PIN4, UGCG, DHX35, BCL2L10, PAWR, CLTA, TIMM8A, CPT1A, SLC36A1, IL9R, TIAL1, TRAF6, CTSH, LAPTM5, MAP2K1, HEXB, TRAF4, IRAK1, SSBP1, FOS, ABCB10, TOMM34, CLN6, UXT, ME3, TPD52L2, NFS1, CLK2, VPS11, DDX10, FAP, NDUFA13, SURF1, MTHFD1, RAB5B, NUP50, ATP5ME, CDC37, CYB5B, TNFSF10, ALDH6A1, KLK3, CRY1, IL13RA1, LAPTM4B, CDKN1B, POU2F2, HSPA4, AP1S1, JUN, FTMT, IVD, LIAS, POLR2J, UTRN, ABCF1, COX17, RPS11, SLC1A2, SCP2, PLA2G15, MRPL12, SLC1A3, AMACR, DHODH, SLC25A3, SNN, SLC28A1, ECI1, TOP2A, DDIT3, POLRMT, CTBP1, UQCRB, CYP27B1, CDS2, MANBAL, AK1, COQ8A, SPINK1, VDAC3, MRPL38, PIN1, RAB32, MGST1, MRPL27, RPL37, NDUFS7, SDHC, MRPL36, SLC25A19, UQCRC2, MRPS28, NFE2L2, LGALS3, ACP2, RHOB, TFB1M, DDX11, MAPKAPK2, MAOB, TOMM70, ATP5MC3, HTRA2, POLR3B, TGFA, MMAA, MRPL22, LCAT, THPO, CLU, IGFBP4, GABPB2, VPS18, GLB1, RTN4, ROS1, FURIN, DDX4, MT-ATP6, EWSR1, MAPK7, NSMAF, NDUFA6, CXCL3, SRSF7, NDUFB9, CXCL2, COX6A1, OGG1, DPF2, AP3B2, PKN1, UGT8, CTNS, DDX21, FER, MET, CDKL1, NUP42, RBM5, ATM, TNFAIP6, HYAL3, CASP9, INSM1, CDC25B, MRPL53, FOSL1, TP53AIP1, STAT3, MRPS21, LACTB, MPST, GRPEL1, SLC25A12, ACSL5, AKAP10, FMR1, COX6A2, ATP6V0A2, GLYAT, SMAD4, MAN2B1, NME4, SLC25A16, MRPS22, NDUFA3, GPX4, TFDP2, GALNS, GRB2, RYR1, APC, ELK3, CALR, MRPL34, HPS1, MAFB, ABAT, CYP11B1, CD27, NAIP, DNAJC9, ROPN1, MYCN, LMNB1, EPB41L3, DDX28, ADORA1, MAP3K1, MADD, SEH1L, COX10, BMI1, HADHA, TP53BP1, ALDH4A1, DGUOK, THRB, RPL10, PDK2, IER3, MAGED1, IL15, DNAH17, DHX9, TIMM10B, HSPA5, IDS, IRF4, DNASE2, MRPL2, IFI30, TRAF3, SLC1A6, CCNH, CLTB, AP2S1, NME3, LAMP3, GUSB, APOL3, ACAD9, MTRR, BCL3, PDHA2, ELOA, CCNA2, LAMP1, ERBB3, MRPS33, ING1, C1QBP, GALC, TOP1, PPIF, MTCH1, TFB2M, ABL2, SLC25A1, TPO, ACSS1, ATP7B, BAD, FGFR1, CYP7A1, CASP5, FES, BCKDHB, CPS1, CCNG1, ERBB2, GFER, MRPL4, SPN, SLC25A18, CTCF, CD70, CDC16, ACSL4, CTBS, TRAF5, POLR1B, RXRB, KGD4, GFM1, MAPK8, SERPINA1, WT1, ACAD8, FH, NDUFA2, TRNT1, HRAS, IGF2R, MRPL1, OXCT1, TNFRSF1B, GSTO1, MAPK6, MYEF2, JAK2, VHL, TMLHE, POU4F2, COXFA4, AIFM2, ATP6V0D1, BIK, MRPL48, AK3, MRPL3, MRPL14, NDUFS3, IL4R, TSPO, MTTP, DAPK1, MRPL57, POLG, CEP43, LITAF, IMP3, TP53, TAB1, PDK3, CKMT2, SPI1, GYPA, RAN, AGFG2, MYB, TIMM13, ATP6V1G3, CRYM, JUNB, PRKCQ, HMOX1, PPP3CC, BCL2L13, MDH1, DENND2B, BCKDHA, ATP5PD, RGN, RALA, ATP6V1H, PTPN13, MRPL43, IL1A, RRAGA, DDX39A, ABCC1, VPS33B, TANK, ATP5PF, PRKCA, NOS3, CTSV, MRRF, CTSC, SLC25A4, ALAS2, YARS2, MDM4, TOGARAM1, GOT2, CYP11B2, MAX, LDHA, TNF, FDXR, COX7C, GABPA, COX6B1, WARS1, ACAA2, CASP10, BECN1, GLS, OS9, AQP11, ASAP3, NDUFB6, SLC28A2, AGXT2, GATD3, ACSL1, AP1S3, LONP1, CLN3, AFG3L2, BBOX1, NDUFAF1, RAB5C, CYP27A1, MAPK1, LMNB2, NTRK1, SLC25A25, AP4B1, RAB27B, GAS1, DDB1, SUPT3H, PRPF6, G6PD, USP4, CDC42BPB, AP4S1, DAP3, HSPA8, MPDU1, CSNK1E, ALDOA, TNFRSF25, TCIRG1, CLASRP, CDK8, MYC, STAT1, PRKCZ, MECOM, MRPL41, PDCD5, LCK, NAGA, TGFBR3, CRAT, SLC29A1, MUC1, IL2RB, EMP2, CAV2, MRPS35, SDHD, NDUFC2, MT-ND5, ATP6V0D2, STAT4, GCDH, CDC7, HIBADH, MRPL23, MAOA, RIGI, CUL2, SLC25A2, COX8A, FECH, DDX19B, TRAF2, MT-ND1, ATP5F1A, DMGDH, SOD1, PRKCB, TNFRSF10B, SCO1, NDUFV2, EPHA3, EIF4A1, HSPD1, ADORA2B, HYAL4, BIRC3, BCKDK, ACOT9, TIMM44, SLC25A20, CDK4, CDK5R1, SIVA1, VPS35, RAP1A, E2F1, MT-ND3, CAV3, MDH2, SLC1A1, CDKN1C, FASLG, GCSH, TRIM23, ACACB, CDC25C, EP300, CD82, MRPL9, ADCK2, NRF1, MRPL19, CASQ1, RAB27A, GPD2, SLC25A15, SLC39A1, MRPS18B, COQ3, VPS4B, DNAJB1, SQOR, DDX20, CDK5R2, CCT6A, OXA1L, SREK1, GAA, CCDC6, HLA-C, SLC9A6, ATP6V0A4, TIMM10, LGALS8, MT-CYB, SFXN3, TGFB2, DDX5, ATP6V1B1, HSP90AA1, NDUFA5, HDAC3, HCCS, ATP5PO, ARG2, PPT1, EPHA1, RAB2A, IGFBP3, CAV1, YES1, CTSG, UNG, ECHS1, ZAP70, MPO, COX4I2, ATP6V1B2, AP4M1, GSTA2, IDH3G, ATP6V0E1, TSFM, NF1, MRPS14, LTB, ETV3, IKBKG, CRK, MRPS5, MRPL17, BAX, HTATIP2, B4GALT6, SFXN1, AGXT, CAPN1, PARP1, IL13, GLUD2, TUBA1B, IDH3B, ETV6, ARAF, NDUFB8, AGMAT, GSTM1, ATP5F1B, CTSF, GOT1, AUH, DPAGT1, SMAD2, NDUFB1, OGDH, ATP6V1C2, AP2B1, MMAB, NR4A1, IL11, NBL1, SFXN2, ATP5F1D, IMPDH1, DDX41, SEPTIN7, MT-CO1, PPARGC1A, REL, IDH2, MRPL24, CEACAM7, BNIP3, CDC23, PBX2, DLAT, GATB, NLN, NOS1, MRPS30, DUT, PDCD6, NDUFS1, MLYCD, ATP6V1F, CASP14, GAPDH, RB1, PCCB, HADHB, TST, STAR, NDUFV1, CDK2, DMAC2L, PDHA1, MCOLN2, AKT1, GM2A, SRC, COX7A1, PRKDC, CCNG2, DCC, CYCS, NDUFA8, GADD45A, TOP2B, CDK7, HDAC2, GATM, MT-ND2, HNRNPU, ACADS, DDX31, CASP6, RBBP5, BRAF, PPARD, PPP1R15A, ELK1, CREBBP, LARS2, NEU1, MRPS15, NFATC1, MRPL16, MRPL50, SYNJ2BP, CSE1L, HK1, AGPAT4, ARSB, GNS, BNIP2, NGFR, IL4, LGI1, CFAP410, SLC25A21, ATP6V1A, BCS1L, NDUFC1, TUFM, CAT, NF2, HSP90AB1, COX7A2L, HSPB1, RPL7A, NUP54, AXL, VAV1, NDUFA12, ETFA, LATS1, EPHB2, MTIF2, PDX1, CCND1, KDM5A, ABL1, DNASE1L3, MT-CO2, PRODH2, FOXN3, PDHB, MAPK3, IGFBP2, VAV2, ATP6V1E2, CA5B, RARB, NDUFA1, PGAM1, DAPK3, EIF4G2, RASSF1, ENC1, MRPL20, ENTPD4, CAPNS1, TGFB1, CSNK1D, CDK2AP1, CD40LG, CAPN11, PTK2, CAD, GNLY, VDAC1, ELF3, SNRPB, DAP, NR3C1, MAS1, SMPD1, PPARA, ABCC2, MRPL30, SUOX, VPS29, RTN4IP1, IMMT, MEN1, EMP1, MRPL46, TSSC4, IL12RB2, MAP3K8, MCF2, HSD3B1, PGK1, PC, MFN2, IL3RA, TOMM22, BAIAP3, AP4E1, CLPP, SHMT1, MRPL54, MRPS34, IDUA, LYPLA1, ID1, MTHFD2, AP3S2, MRPL18, PTPRC, HSD3B2, TIMM23, SCARA3, TNFAIP1, LYN, PRDX5, NOD1, AGA, SLC25A6, CAPN9, MST1R, ALDH1A1, DEK, SLC25A39, ATP5MJ, UQCRH, CTSB, ETS2, GK, SEPTIN4, PKLR, CDK6, NDUFB3, ATP5F1C, CYB5A, MT-ND4L, SLC25A40, RASSF7, FLT1, ALDH5A1, TOP3A, DHX37, DCTN6, PLA2G1B, BCCIP, CASP2, IL10, FOXG1, BCL2L1, MRPS10, NFKB2, ENDOG, SUPT5H, TFAP2D, SRF, SLC25A29, RBBP4, NDUFA9, NPC1, MT1H, BDH1, COX4I1, TPP1, MAP2K5, UCP3, IL6R, MDM2, HCLS1, PLAAT4, TM4SF1, RBM6, SLC25A11, CBL, IFNG, NDUFS5, CRADD, ATP6V1G2, CLK3, MRPS9, HAX1, ERBB4, TERF1, DDX25, BCAT2, CLN8, TNFRSF10A, CHI3L1, STC1, OPA3, NUP214, HADH, CDC25A, EI24, DECR1, RILP, IL2RA, R3HCC1L, VDAC2, HMGCL, NDUFS4, CCND3, POP4, CYP2E1, COX11, NRAS, PPARG, PMS2, TIMM9, TRIM13, TPR, BIRC2, ATP6V1D, AKT2, SCARF1, MRPS12, HMGB1, ATP6V1C1, DDX3Y, HIBCH, KIF1B, SUCLG2, VPS41, SMARCB1, CAPN5, ADORA2A, CDK13, GNAS, TRAFD1, TSPOAP1, NDUFB7, PRKCG, CALM1, PCK1, GPX1, PYCR1, SUPT6H, HPRT1, DDX24, FDX1, ABCF2, COQ7, TNFRSF21, RAP2A, RBBP6, PSMD2, UQCRC1, ACADM, ACTB, MIPEP, ARID4A, PCCA, MT-ND6, LGALS3BP, MCOLN3, HSPE1, NPC2, LTA, WNT1, MRPS24, PDP1, MRPL11, MOS, RBL2, TK1, SDHA, PEA15, VAPB, DFFB, PSEN2, ECH1, DPH1, RPL23A, PSAP, VAPA, COPS5, MRPL32, MTIF3, CLK1, CTSA, COX6C, TLR4, PMPCA, RIPK2, DDX42, TSG101, PRKCD, CTSD, SP2, ENPP2, POU3F2, GLI1, ETS1, VPS33A, FXYD3, CS, GCAT, DHX32, CD63, PRKCH, MRPL28
Column: 1471-2164-9-38-S1.xls-vyber_anotace-Gene_symbol
Caption: The final set contained **1**  Additional file 1Annotation of h-MitoArray. List of selected genes with corresponding symbols, accession and LocusLink codes. Probes showing hybridization signal with fluorescently labeled panomers and fluorescently labeled cDNA are presented as "signal detected"  Click here for file

Genes (27): KRAS, TNFAIP3, MPI, TPP1, HPRT1, MT2A, CTSC, CXCL2, ACP2, GOT2, PDCD5, ATP5PD, AP2B1, GYPA, MRPL4, MFN2, MSH6, RPL15, IER3, MAP2K2, PGAM1, JUND, MTCH1, ID1, MT-ND5, FARS2, GRB2
Column: 1471-2164-9-38-S23.xls-List1-Unnamed_1
Caption: of mitochondrial elongation factor EFG1 and TOM22. In P11 we found reduced expression of TIM**23**  Additional file 23Differentially expressed genes in patient P12. Lists of genes detected as differentially expressed in individual patients comparing to controls at adjusted P < 0.01 significance level  Click here for file

Paper: PMC2267714 (part 2 of 2)
